Paper: PMC5402198
Source: Rummagene, which extracts columns of genes from supplementary tables. Genes are given as human symbols even where the study used another organism, and not in the table's order.

Column: jvms-79-745.nxml--Adjacent_gene_and_remarks
Caption: The CpG site with the highest correlation coefficient was selected for each DNA region (**Table 2**)  Correlation between age and methylation level in CpG sites in 50 dogsGSE1VGFSCGNKCNK12OTUD7ABCL6BPOU4F2
Genes (8): KCNK12 OTUD7A POU4F2 SCGN GSE1 SLC12A5 BCL6B VGF

Column: jvms-79-745.nxml--Adjacent_gene
Genes (7): VGF SCGN BCL6B OTUD7A POU4F2 GSE1 KCNK12
